Paper: PMC9038526 (part 1 of 2)
Gene lists read by software from the paper's tables and supplementary files (Rummagene). Names were converted to human gene symbols, whatever the organism studied; row order is not kept.

Column: mmc1.xlsx-postCOVID_vs_healthy_baseline-symbols_98
Caption: we studied a sub-cohort from a large SARS-CoV-2 seroprevalence study in healthcare workers15 (Table **S1**)  Table S1
Genes (133): FPR1, MCM3, GNG12, SLC5A6, B3GALNT1, PPIL1, IBA57, MANF, GOLIM4, GLDN, PSPH, IFT54, IFRD1, PSEN2, CCDC149, NCOA5, CCL23, COA7, IQCE, TMEM158, IGF2BP3, PLAU, ZCCHC24, GATD1, HYOU1, SIGLEC12, B3GALT6, CMPK2, FOSB, TMEM132A, SLC2A14, ZNF469, NAIP, PRADC1, MYO7B, GAPT, NSMCE4A, RUVBL1, SLC7A1, NECTIN1, FCGR2B, ZBTB7C, PRKAB2, MYB, TMBIM4, MPEG1, STEAP3, PRUNE2, FFAR2, CA12, LCMT2, MFAP5, SAC3D1, GPR153, ADAP1, C3AR1, TANGO6, SACS, KAZN, OXER1, CCL7, RAVER2, SIGLEC5, MARVELD1, TPD52, ATAD3A, ARID5B, KL, HRH1, HIVEP3, TIGAR, SRPRB, EGR1, IGSF10, DUSP6, TRAPPC14, CYB5R2, TRIB3, KCNK13, HMGB2, SERPINF1, VASH1, DNAJB5, CLK1, SH2B3, C5orf34, NRCAM, TREML1, UNC5B, BOP1, USP31, URB2, CCL2, FFAR4, ZFP3, BLNK, HEATR3, SLC26A2, SH3BP4, KIFBP, DOLK, HGH1, RTN4IP1, POLR3H, SLC27A4, LETM1, SEMA7A, PLEKHG4, CRELD2, EVC, HEG1, RCC2, PRRT4, TLR5, ARMC6, GIMAP8, GPATCH4, MTSS1, FKRP, FASN, RAB7B, PLA2G4C, PALLD, SPTBN5, EDN1, CTPS1, ZC3H7B, ADAM28, CASS4, FPR2, PPM1H, FCGBP, CCL8

Column: mmc1.xlsx-postCOVID_ctr_vs_LPS-symbols_98
Caption: we studied a sub-cohort from a large SARS-CoV-2 seroprevalence study in healthcare workers15 (Table **S1**)  Table S1
Genes (2014): HCK, CYB5R5, CARMIL3, VAMP5, FRRS1, OR6N1, C9orf72, NUP107, AOAH, EPHB6, PLEKHM3, OGFRL1, G0S2, EHMT2, EIF4EBP1, KL, EFNA1, CCL22, CCDC186, SLC25A28, VMA22, SPN, MKI67, UCHL1, MSC, NBPF9, RPL10A, EXOC5, NUP210, ME1, DOCK4, MT1F, GPR141, SSTR2, RPL13, PNPLA8, AMIGO2, DPH1, BATF2, ZFP36L2, PANX1, DLEU7, KCP, ISG20, H2BC5, SHANK3, MCOLN3, DSE, INSR, HLA-DRA, CHDH, S100A4, LAD1, APLN, BACE1, PRR5, RBP4, FAF1, CD93, SPACA6, DEGS1, IRF4, PPDPF, NCAPH, FZD1, H1-2, SPNS1, LTA4H, HMOX1, ASRGL1, MMP14, HVCN1, ULK2, ABI3, IQSEC3, SLC29A3, TSPAN33, TRAF3IP3, PPA1, ACSM3, ALDH1B1, PCYT2, CCDC85B, SPIDR, SLC35E3, HTRA3, IQGAP3, STX1B, IRGQ, FABP4, HCST, ADORA2B, LDLRAP1, SLC35C1, DHX37, TLR1, G6PD, SPAG1, TSNARE1, CEP128, RPLP2, CAMP, NUPR1, TOMM40, CDKN2C, PLD3, SLC1A5, PTPRJ, PKD1L1, LMNB1, BLVRB, NFKB1, STOM, RASGRP1, NT5E, PPFIA3, DHX58, P4HA2, CD86, RALGAPA1, HDDC3, AQP9, TMEM106A, TMEM120A, DNAJC6, DYNLT3, AHCTF1, ITGA6, FCER1G, NRCAM, ATIC, FABP5, PCYOX1L, TP53, TNFRSF14, PNPLA1, SRPK1, GOT2, LTBP3, PADI2, NBPF8, BMAL2, MGAT5, CEP19, KCNJ2, B4GALT2, SLC7A8, ITPR2, TMEM41A, GPD1, CENPW, MCEMP1, LRRC8C, SLC43A2, CNP, ACOT1, CD40, PIEZO1, PLA2G7, MAP3K20, KCNIP2, ATP5F1D, DUS3L, CPE, TIMM44, MARCKSL1, TCF3, SPATA18, SLC16A10, M1AP, ENPP2, RTP4, MS4A7, TMEM120B, IFIT3, CCL7, ARSB, CHID1, CLEC4A, TLR7, SUCO, DPYSL3, ELOVL7, IFT88, BIRC7, VEGFA, CEBPA, PFAS, FAS, TNS1, RPS6KA4, LACTB2, SGK1, ARHGAP33, PLBD1, RPSA2, ENTHD1, CEP131, HOMER2, SMPDL3A, ADISSP, MX2, ITGAE, CD74, HIVEP1, ZDBF2, FTL, HSPB1, INF2, LMNA, ITGA4, NSUN7, RIPK2, SRM, SECTM1, CD9, ZNF470, CXCL2, DMAC1, DNAJB5, FTCDNL1, SH3TC1, NDUFS7, FAM241A, VILL, FCGR3B, CRH, GLIPR1, HDDC2, GABPB1, TRHDE, HTRA4, IGFBP4, BAALC, APOL4, PID1, PRRT4, CLEC6A, ECSIT, MARCKS, TPD52, GPNMB, ASIC3, NUDT1, PLA2G6, CEP135, EPS8, PIGA, TNIP3, CD302, RARRES1, GPR161, TNFAIP3, BIN2, GSTZ1, PTCH2, ARG1, SGSH, TREML1, SEPTIN11, GSAP, ALDOA, NXT2, PHLDB1, TMEM91, HS3ST2, NKIRAS2, PECR, PLXNA2, KLHL5, OAZ2, ZNF836, KIF24, MAPK11, BIN1, STAC, ALDH4A1, PEBP1, RCBTB2, NFKBIZ, GPR68, COPS9, DNMT3A, LAMTOR4, LRFN4, CTDSPL, TAGLN, AIM2, RASSF7, NCF1, CITED2, TMEM117, DHRS3, ETV7, CDC42EP3, ABCC4, SLC11A2, LIMD1, B3GNT7, MEF2C, MCM3, QTRT1, KIF21B, ITGB2, AZIN2, LDHB, CHST3, IL1B, VTI1B, RAPGEF3, LIG1, PDPN, RPTOR, SHB, RRP9, SYNJ2, HLA-DRB1, CXCL5, SPATC1, TLN2, PLEKHO1, ATP13A3, C5orf15, SIGLEC16, FN3K, XAF1, MACC1, KAZALD1, ACP6, TIAM2, UXS1, MACROH2A1, PRKACB, ENC1, PGAP3, SLC8B1, RPS2, TFEB, TCF4, C15orf62, PLA2G15, NEK7, LGALS9, SPARC, MAP3K13, RASSF8, DAGLA, SAT1, COXFA4L3, ATP6V0D2, PRXL2A, MT2A, PER2, TUBE1, ARHGEF10L, GSTM4, CAMK1, IGFBP2, PEX14, CDYL2, OSBPL1A, TMEM167B, SOCS2, TNNT3, SLC6A8, TNFAIP8, CYB561D2, DENND2B, LRRC75A, EXOSC5, SCD, PHLDB3, ETS2, AHNAK2, PFKFB3, KANK3, NFKB2, COTL1, HSBP1L1, JPT1, GPAT4, PLCG1, SLC16A7, DUSP4, DBP, GET1, GTPBP4, GCLC, SDC4, ST6GAL1, KCNA3, FBL, KIF20A, SLC36A4, CARD19, TMEM150A, PDE2A, SERPINB2, APOL1, SLC24A4, DUSP1, HPGDS, YPEL4, CD300A, LGALS3, BASP1, CXCL3, HPS1, FAM20A, ZNF362, TMEM38A, H2BC18, HBEGF, EIF2D, IL2RA, SOWAHC, RPL3, CIPC, NAA30, CDCA5, ICOS, MDK, ST6GALNAC4, SLC27A1, ITPK1, COL15A1, IFI6, RPSA, PTPN13, TDRKH, RPS14, VWA5A, TAFA4, IRF7, MB21D2, FOXRED2, FOLR1, CEACAM8, SULF2, NHSL2, C1orf159, HSPBP1, TNFSF14, RMDN3, PABPC4, TMEM165, PIK3IP1, RAP1B, ZNF524, LRPAP1, SRRM3, ETV5, STMN1, MYO18A, CD36, EEPD1, SDF2L1, HLA-DMB, CLN6, CXCL1, MIPEP, NMB, MCTP1, PCNX1, HEY1, FZD4, SIGLEC11, ERP29, MAN1C1, IER5L, CD37, SDS, NCOA7, ITIH5, SLC8A1, BBLN, BIRC3, STK26, SNTB1, SORBS1, TOP2A, OLFM2, GRAMD4, PEBP4, PRDM1, PIF1, ITGA1, CCDC125, CD209, SPTBN4, JMJD8, ATP8B4, TDRD6, SLC28A3, NUDT14, ZNF484, SETDB2, PCED1B, AIFM3, PHGDH, ADAM19, SNX15, EYA3, CLEC5A, RAD21, GLIS3, RASA2, LILRB1, SLC17A7, COQ8A, EPB41L1, FXYD2, SCAND1, PIK3C2B, GABBR1, CTSL, MAP3K5, FOXN2, LYNX1, PLB1, H2BC21, MMP7, SLC2A1, UNC5B, LIN7B, MXI1, SLC66A1, SEMA6B, SLC39A8, BSG, TBK1, MATK, CENPX, SIGIRR, EPHB1, TIMM8A, S100A9, GUSB, FSD1L, KIFAP3, SESN2, RNASE2, EGFL7, STK39, SIDT2, LYZ, CCL4L2, MRPL37, PKP2, CAT, APOBR, ZNF512B, TLR2, TMPRSS13, PTPN12, WFIKKN2, MISP3, CYTL1, ITGB3, TPM4, LYL1, PDE4D, ANKRD22, POLE, BTN2A1, CEP350, PTS, ACE, KIF11, BUB1, STK17A, SRGAP1, ABHD2, INSIG2, TM4SF1, LACC1, SLC29A1, DYSF, ICAM3, TAP1, EREG, FAM177B, FES, CCL20, CKAP4, SLC6A16, TRMT2A, PLAC8, RTTN, PHKA1, S100P, RPL8, CCL3, RUBCNL, AK1, MYO1B, ADAMDEC1, CSF1, ICAM2, KCNA10, ABCG1, SLC26A2, PTPN1, MYH11, FAM168A, CREB5, FAAH, IL36RN, CAMK1D, PARP9, MAFB, LAMB1, CCDC69, GRAMD1A, CA11, NUB1, CDK2AP2, SKI, SNRNP25, PPP1R37, MME, TRIM65, ASF1B, MRPS25, CEP55, CBLN3, ATG9B, TRERF1, FCAR, DNASE2B, SLC23A2, NLRP12, PNRC1, ARL4A, ACOT7, MXD1, FASN, TM4SF19, BLNK, GPR84, PODXL, SLC17A9, TNIP1, FANCE, PPFIBP1, RPL27A, NECTIN2, EME1, TONSL, MCM4, CSTB, RARA, EEF2, VARS1, FOS, FSTL1, ZNF697, BBC3, MYCL, PIWIL4, CRACD, HLA-DMA, TMEM71, FZD5, CCM2L, CRACR2B, DDX54, IDUA, KRT79, SERPINB7, FGFR1, RGS18, NFAT5, FAM180B, SEC24A, APOBEC3A, THOP1, HASPIN, GPAT2, TRAPPC6A, CCNG2, ADSS1, FOXO1, MRPL52, KLF10, KATNAL1, PHYH, NFKBIE, KRT4, SLC2A9, C3AR1, ZNF366, SPRY2, CHMP5, CASP3, LILRB2, ADGRE2, TMEM236, NFE2L2, ASPHD1, APOC1, FPR1, ATP9A, ZBED3, SLC30A3, ST18, DUSP5, NHP2, DDX60, GADD45A, ZWINT, TRPM2, LIF, AICDA, PIM3, MIER1, ECHDC3, COL8A2, ST14, BCAR1, MSANTD3, TREML2, EIF3K, PLAUR, SYNC, TPST1, SLC25A37, HIP1, DDX60L, ACACB, ELK3, EFCAB7, DDX49, MELTF, IER3, GBP5, CCDC86, GATM, SCARB1, MMP10, PADI4, VPS51, SLC48A1, HPSE, TBC1D10C, PTCRA, GPX1, ACOT11, CASP5, UBR4, MEI1, ANXA7, FOLR3, IRF1, SAMD9, FAM234B, RPS12, CCDC88C, NGFR, JAML, HLA-DOA, SLC2A6, ATP10A, FAM53B, EIF2AK2, CACNA1G, OAS2, POMZP3, CCDC82, SCRN1, DPP4, ADGRE1, DPEP2, MGMT, MX1, ALDOC, CTSK, IL1R1, CYP3A5, HERC6, CLCN4, ARPIN, UBA6, RHOU, RNF19B, KIAA1614, ATP2C1, CD44, WDR18, ST8SIA4, MECR, RILPL1, ASAP2, SPTA1, HAGHL, NOL4L, CTSV, ITPKB, CCDC106, SLAMF8, MCL1, MRPS2, PHLDA3, QDPR, RPLP0, TRAP1, POLR3H, HSD11B1, TGFBR1, CASTOR2, FN1, DENND3, DISP2, PNPT1, SEMA4B, PLEK2, SELENON, SYT17, PHF20L1, KLHDC8B, ENTPD1, PXMP4, SCG3, PSTPIP2, KREMEN1, RPS19, OAS1, IL23A, PRCD, AKR1A1, GSTP1, RPLP1, XPO6, FHL1, JUN, RNF122, DMXL2, TESPA1, ANGPT4, CMKLR1, RPL18A, FGD6, ALKBH2, ASPM, TMEM168, TPM2, BBS5, ZNF319, CD38, SLC6A12, AGPAT2, CHST15, TNNI2, PLEKHA7, CXCR2, ANO8, GALNT12, RSL1D1, PARVG, PLK1, CD101, PHETA1, FUCA1, DOCK5, LAMB2, TMOD2, MAST4, POU2F2, LAMP3, CD82, COL7A1, GPD1L, NAGS, PRXL2B, EPHX1, ADRB2, CD300E, AHCY, YES1, GYS1, CRAMP1, EBI3, IFIH1, RAB36, FLNB, RELB, IGSF10, MPZL1, ALG6, KCNA2, GLS, S100A6, HSPA13, NFKBIA, LDHAL6B, IL10RA, C1GALT1, MTHFD1L, UBTD1, CLIP4, IKZF2, IL7R, DCBLD2, PLXDC2, SLCO3A1, TENT5A, EEFSEC, IFIT5, ZNF628, PPARD, USP53, ARMH1, IFI44L, ALDH7A1, BRCA2, FAM124A, TMED3, TANC2, COLEC12, COL24A1, NBPF1, ACSL1, TRAPPC2L, AHR, TPD52L1, FMN1, ELMO2, PSME2, HADH, SLCO4C1, ZNF281, SGPP2, NEIL1, NRGN, MBP, CDC42BPA, CRABP2, FGD5, S100A12, SLC5A3, OLR1, RCN3, GAA, CAVIN1, MFNG, WDR54, NINJ1, SESTD1, ITGB1BP1, COL6A3, CYLD, CXCL11, ANKRD29, MAMLD1, VAV3, SLC30A1, CH25H, SIRPB1, TRAF5, VASH1, RPS8, GBP4, DNAJC7, SCN1B, GPR162, AMOTL1, CLEC2D, IDO1, RHOH, ASGR1, DOK2, STAC2, PILRA, RDH11, CDH23, DCSTAMP, CDCA7L, GALM, NFE2, PRR11, NUCB1, LSP1, RNH1, LYN, PMP22, MRPL41, SPSB1, GK5, NOL6, TOR1AIP1, PLAU, IKBKE, RFX5, RAB11FIP4, POMGNT2, ANPEP, FCGR1A, MBNL3, TNFSF9, NRSN2, EHHADH, WWOX, PPBP, HES2, LONRF1, MAOA, ADCY3, CCL4, NOXA1, GPR132, GADD45G, TLR5, EGLN3, KIFBP, PTGFRN, RIGI, LRRK2, DAB2IP, ZFYVE28, RBM38, H2BC11, ABCG2, KIFC3, FDX1, VSIG10L, TIMM13, HERC5, MCM2, SPON2, CD52, SH3PXD2B, SLCO2B1, CTSF, PDE4B, UBXN11, TBC1D24, MYB, GBP2, ARMC2, CTDSP1, ZNF823, FGD2, ACSL4, TRPS1, SCFD2, PAFAH1B3, STK17B, AQP3, SESN3, GDF15, FUT4, ZDHHC8, SPAG4, DEXI, ACOT2, PALM2AKAP2, TMEM65, SAXO6, RCAN2, PLSCR1, H4C9, FAM20C, CCNB1, MTFR2, COQ2, H2AC6, PPFIA4, RAPGEF5, SLC22A4, DOP1B, SHMT1, KIAA0040, CCDC170, MYO1G, VWCE, AFAP1L1, ANO5, PANX2, RCAN1, DDIAS, TRMT61A, ATP6V1E2, USP13, USF2, TSKU, KIAA0930, BATF3, KIF22, CCNA2, SLC38A12, TM9SF4, C11orf21, TMEM273, ANTXR2, HEXB, LIMS2, MRPS26, CFLAR, ABHD5, FSCN1, LMO2, SAAL1, SYNGR1, DPM3, CXCL10, CD80, DRC9, CD14, VEGFB, GAL, SIDT1, AMY2B, SENP7, TRPV1, SORL1, PCP2, TLR8, PCDHGC3, VNN2, DYNC2H1, HSPG2, AXL, CTIF, FRMD4A, MAZ, FNDC10, ALK, TMEM178A, CHRNE, PRDX2, CACNA2D4, CCL23, FCN1, NAB1, SINHCAF, ITPRIPL2, CREM, INHBA, RNPEPL1, PTGES, ABCB8, HRH1, FAM78A, IL18, CLEC12A, AP4E1, ACSF2, ETV3, NAPRT, AGRN, GRAMD2B, TROAP, TCAF2, PAPSS2, B4GALT1, HACD4, IFI27, ARL13B, TSPAN32, SNAI1, MTF1, TEX2, GMDS, RTL5, CLEC17A, IFRD2, KCNJ1, FIS1, GNG2, IL1A, CTSW, DSP, RBP7, GIMAP1, C2CD2, TNIK, NAIP, CCL8, RPS23, CCL5, S1PR4, CCL3L1, MPND, FCRLA, POLD2, NDRG2, CCDC88B, DHDH, ISG15, CAMKK1, FHIT, TDRD3, SMAD6, KIF5B, DPP7, FCGR2B, H1-0, IL12RB1, DCAF4, CDK4, GNPDA1, RND3, SSH1, PNPLA7, MXD4, FUZ, IFT57, ISOC2, HS1BP3, SEPTIN4, ABCA5, RITA1, TP53INP2, DNAJB6, RDH10, MAP2K6, ZBTB7C, SH3BP4, TBC1D4, MMAB, LDHD, FAR2, VSIR, SLC45A4, SIPA1L1, VNN1, ADCK1, HCAR2, CDIPT, CCNB2, PTGIR, EFCAB13, FOXM1, AURKA, FAXDC2, PVR, HMGA1, ACAT2, ALPK3, CENPF, COL27A1, PRSS21, RSPRY1, MUCL1, THBD, PLD1, FPR2, ARFGAP3, ZP3, FXYD6, FXYD5, SEZ6L2, FUOM, NID1, MRC2, NDP, MYBL2, CAPN12, NRIP3, CLEC11A, PGP, CD300H, QPRT, PRAG1, SPIRE2, MSRA, DRAM1, PPT1, ABCC3, SAMTOR, CNKSR3, TPX2, ELL2, ZNF530, PRRG1, GBP3, DUSP16, CABLES1, NT5C3A, PLAAT3, TMCO6, TWSG1, LILRB4, DGCR6L, CALM1, TGFB1, ZNF316, DHRS11, MICAL2, TREM2, CTSD, PDCD1LG2, CYP27A1, TNFSF13B, OSM, TOLLIP, CCR7, TOGARAM2, MBOAT1, CD226, TMEM175, MLST8, CENPV, FCGR2A, SCARF1, SOCS3, CHKA, IL32, TTC5, AZIN1, SLC2A8, CIT, PRMT7, THEM6, RRM2, USP2, PLEKHG4, PECAM1, SLAMF1, EPB41L3, NMI, ZNF610, PARP14, CLEC4D, IARS1, PTGER2, RPS5, AOC3, SH2B2, FARS2, FAM117B, H3C6, GPR153, MGAM, DEF6, NIPAL1, EXD3, COL6A1, PWWP2B, SAMSN1, SLC9B2, TP53I13, CHTF18, CEP152, HELZ2, UBE2D1, SERINC2, CXCL6, CTNNBIP1, RPUSD1, ZMIZ2, TXNDC16, ICOSLG, MS4A6A, AOC2, IL15, BTG3, SORBS3, SLC37A2, DDHD1, NET1, SH3PXD2A, HIVEP2, CCR2, TNFAIP6, AFDN, CTH, SIGLEC1, ANGPTL4, MFGE8, SORD, BRI3BP, OAS3, MIF4GD, RNASE6, FABP3, ICAM5, MRPL11, CCDC71L, RPL10, MYOZ1, STK10, ARRDC3, STAT4, ALDH3A2, ADA, IMPA2, NES, CHIT1, DPH5, DIRAS1, RFTN1, DNAAF1, SSBP4, BCAP29, PTPN7, MRC1, SLC9A9, IGLON5, PTPRF, SPATA12, CYP27B1, DDO, BLM, IL36G, H4C8, N4BP3, THAP2, NUS1, PPM1N, MSR1, TNFSF15, HLX, GSN, SH3RF3, WSB1, RUNX2, OSBPL7, ASPHD2, TESK2, SLC35D1, TMT1A, HIBADH, FAM110A, MTUS1, CCL2, BCL3, ANKS6, TKT, NPR1, ZNG1B, OVOL1, DYRK4, UBALD1, ATP6V1F, PPP1R17, ZSWIM4, LRP3, PDGFB, ASB13, CLEC4E, KCNJ5, CMTR1, CMPK2, SGPP1, EMILIN2, SLC49A3, SPOCD1, SLC39A3, ETS1, LILRA5, TANK, TMEM158, C1orf122, RHOB, SIK3, NAMPT, ZNF519, FARP1, OPHN1, BAIAP2, RPL22, N4BP2, RNF125, THRA, PYCARD, LIMK2, PICK1, C1QB, CYFIP2, SEC11C, NR1D1, IL15RA, N4BP1, AKT3, PLEKHG2, DMD, CARD11, IFITM1, RIPOR2, PLOD2, CHST2, EHD1, CATSPER1, RAVER2, ARC, VWA8, INTU, DYRK2, B3GALNT1, SARDH, TIMP1, DHCR24, MLLT6, TNFSF10, CD22, FOXP4, S100A13, PYROXD2, CA12, MTHFD2, TXN, CSF3, TOP1MT, YBX1, CCDC30, TRIM54, HLA-DPB1, ZNF589, NCLN, TNFSF13, ANOS1, IDH2, LYSMD2, SRGAP3, HPGD, UBE2D4, TMEM121B, SLC44A1, NKX3-1, TPCN1, CLDND1, PEPD, CD109, GBP7, OMG, CDIP1, PKD2L1, POLD1, CALCRL, AGRP, MCTP2, ORC1, ARID2, IRAG2, PRR33, DOCK3, CSF2RB, RNF130, SNAI3, SLC26A11, PPP3CC, MCM6, PROC, SAMD4A, SLC41A2, NATD1, SNED1, VTN, VKORC1L1, ADAMTS14, RETREG1, ACADS, EPSTI1, FCGRT, TIFAB, DCBLD1, UQCC5, RAP2B, CHRM4, IRAK1, CDK1, GRHL1, CARD9, HP, TMEM9, CD55, SLC2A5, MPZL2, APOL3, EIF1B, VAMP4, CCL18, CD274, PNPLA3, NAAA, IL13RA1, ADRA2B, KIF2C, AIFM2, FFAR4, LYRM1, MEFV, CD180, CHCHD10, RYR1, P4HTM, CARS2, R3HCC1, DNASE2, ABCA1, ZCCHC14, IFFO2, RETN, ATP6V0E2, MS4A6E, PTGS2, MLLT11, ASAH1, RGL1, RGCC, CFAP161, SPTBN1, CYGB, EVL, FDXR, NLRP3, MRPL48, PSD3, RHOBTB2, IFIT1, PLAGL2, TFDP2, ZBTB10, CEACAM21, KCNH6, NEXN, ARHGEF28, RPL19, SIRPA, ZNF487, IL6, TEX14, CARD14, PCDH12, SLC1A2, ANXA6, SCRIB, SH2D3A, PDHX, RPL15, MLPH, MAP3K7CL, GTF2IRD1, DTX4, PRKAR1A, KCNMA1, RNASE1, PLA2G4A, TACSTD2, C17orf58, HSD17B14, SEMA7A, ALDH5A1, S100A1, TRAF1, ANAPC15, ELOB, CHI3L1, CYB5R2, AKR1B1, PKIA, IL12B, PROCR, SHROOM4, PDK2, SLC7A5, LIPA, CLIP2, FAM174C, AGK, PLXNC1, ZBTB17, WTAP, CCNF, PCGF2, TGFBR2, QSOX1, PRAF2, FBXO10, XRN1, RPS28, GBP1, SIGLEC10, ATG4A, UNC13A, PHOSPHO1, TMCC3, PSMA6, GPT2, GPR34, HSH2D, DUS2, TMC8, GCH1, APOE, CDK5, MMP17, TNFRSF9, CYSLTR1, FBP1, DCUN1D3, ZDHHC9, CEMIP, LRP5, ITGAV, HHEX, PAQR5, ICA1, PAQR8, OSGIN1, MMP8, AK8, RRP1, VWF, SYT11, SLC30A4, TBC1D9, ITGAM, KLF4, HPCAL1, TXLNB, PLGRKT, RXRA, FCGBP, MMP1, ZNF703, NDUFB7, ITGA3, KIFC1, ATF5, RCL1, FAM13A, MEGF8, CDKN2D, MPST, PSD2, TIMP2, JPH4, NBN, ERMP1, MAP3K8, PIGQ, SLAMF7, ATP8B2, GRN, MYBPH, KCNQ1, CACFD1, POLR2L, GP1BA, EZH2, HIF1A, LRRC28, FLYWCH2, SLC39A4, JADE1, SEMA4D, NR2C2AP, SLC12A7, PGK1, PARP3, S100A16, KCNAB2, USP18, POLR1F, CIRSR, POLI, SDC3, HAVCR1, SAMD9L, LSR, AMPD3, UAP1L1, SSR4, MPZL3, GPBAR1, TDRD7, RSAD2, SLC39A14, CXCL8, STAT1, GPA33, SLC1A3, BOP1, RFX1, OSBPL5, TYW1B, RPS6KA2, CPVL, ZNF551, PRADC1, LAMB3, SLFN5, UBASH3B, DDX59, ACSL5, PER3, PTAFR, LPAR1, GOLGA7B, LRP12, RAB38, RNF144B, PROS1, DST, RGS12, ACP5, VRK2, GPR183, SOX13, FGFRL1, FBXW8, GGTA1, HAMP, ZNF219, MIB2, TIE1, MZT2A, NPL, RENBP, CAMSAP1, RPL35, ADA2, SLC9A7, SOD2, RBMS2, WWTR1, RPS21, RASGEF1B, CALHM2, ABL2, RARG, KAZN, TGFA, TMEM52B, KLF6, RGS16, VAT1, CDC20, IFI44, ACKR3, ST3GAL2, TOR1B, CRISPLD2, TSHZ1, C5, TFPI, DCPH1, PRAM1, BTG1, ZNF786, RAD51, ACOD1, CHAD, TREM1, ABTB2, TMEM132A, TNS2, ALDH2, PTPN2, BCAT2, TMEM170B, GGCT, TMEM229B, SLC25A19, HS3ST3B1, GCNT1, PRKAA1, MAP1LC3A, BATF, SPMIP1, AASS, KYNU, SLC19A1, NDFIP2, TAMALIN, FFAR2, MRPS6, USB1, CEP170, KIFC2, THG1L, ANKH, KIAA1958, AVPI1, ADAM15, HGH1, GIPC3, ANKRD12, GPAT3, GAS7, TIAM1, CYBRD1, KLHL6, PIK3R3, ZC3H12A, SP140, STARD9, CAPS, DLD, TCHH, RGS2, IRF6, CLYBL, SEC61G, EPN2, GPD2, CASS4, DNPH1, ARHGEF40, SELENOH, PM20D2, ZNF267, SRGN, C1S, DNER, SEPTIN10, MDC1, SEMA4A, SLC7A11, IL27, RNF166, TLNRD1, STEAP3, PLCB2, CBFA2T3, SLC46A2, KAT2A, ABCA6, IL1RN, AP1M2, GAS2L3, TECR, LSS, RAB7B, TBC1D2, RBM17, WNT5A, CAPN11, MICAL1, SPPL2A, PHACTR1, SERPINE1, RPGR, ST3GAL4, PTX3, ABAT, SIGLEC5, DPYSL4, FAM89B, P2RX1, OCSTAMP, CNPY4, EEF1B2, TMEM163, C1QTNF1, FCRLB, TBC1D30, SLC25A5, GSTM2, PIM2, SEPTIN9, CTSH, TEKTIP1, PHF11, PPP4R2, SHCBP1, ANLN, HES1, C1R, CD48, BNIP3, LRRC45, CELF2, ICAM1, PCARE, UPB1, OR6K3, AMN1, MCU, MCOLN2, HLA-DPA1, HIRIP3, ME3, C1orf54, IFITM10, IRAK2, GK, SERPINB9, VMO1, CSGALNACT1, MVK, RAB42, NR4A2, LRP1, PDK4, CP, IGF2BP3, DHRS9, MAP3K14, ITGB8, EGR2, P2RY6, APEX1, IFITM3, CFD, EVC, JAK3, CCDC9B, AMDHD2, TMEM86A, SRPRB, PLIN4, PKP4, SLC4A7, S100A8, SLC45A3, RHOBTB1, CRTAM, CD69, ARID5B, EDN1, CST6

Column: mmc1.xlsx-healthy_ctr_vs_LPS-symbols_98
Caption: we studied a sub-cohort from a large SARS-CoV-2 seroprevalence study in healthcare workers15 (Table **S1**)  Table S1
Genes (1586): RPS6KA2, LIN7B, C3AR1, OSBPL7, PARVB, ECE1, ITPK1, USP13, MAP3K1, MARCKSL1, DDIAS, IL27, ALDH3A2, CAT, CXCL3, TUBGCP5, PNPT1, GAS2L3, TMPRSS13, FCGR1A, GBP1, ANOS1, PSMD11, PHOSPHO1, ZNF703, ZMIZ2, FAM180B, HIP1, RTL5, HEXB, CNKSR3, PATZ1, H1-0, PADI4, LDLRAD3, MEGF8, FABP3, TPD52, PSMA6, HSH2D, SBNO2, DDX60L, OSM, LYRM4, SEPTIN4, CPM, BCL2, MPEG1, RIPK2, TDRD7, SNX10, HS6ST1, ATP8B4, ZSCAN16, TTC39C, TRIM32, NCS1, PLEKHM3, PDPN, DOP1B, PHACTR1, PLAAT3, TLNRD1, PCARE, SLC12A2, HDAC8, TRIM35, SQOR, RHOBTB2, PPP3CC, CRACR2B, ACVR2B, TMEM121B, CTSD, FUT4, MT2A, B3GLCT, SOD2, RIGI, SIGLEC10, RNF125, SLAMF1, CCL7, ANO8, NR6A1, RELA, SLC48A1, ZC3H12C, IFI6, TM6SF1, MACC1, PRADC1, POMZP3, AICDA, GLS, GIMAP6, SRPK1, PGK1, LSS, ATOSA, DAB2IP, CD44, CYSLTR1, C15orf62, RAB42, PLEKHG4, ANXA7, SP110, SERPINE1, ARHGAP33, DCSTAMP, CCL8, AASS, LILRB1, DCLRE1A, TOP1MT, NXT1, VAMP5, IFI35, TNIP2, HSD11B1, ENPP2, SPACA6, SCARB1, NINJ2, KCNE1, STIL, CXCL11, DAG1, CDCA7L, CLEC5A, ZNF512B, LRRC75A, RPGR, JMJD6, COQ10A, MTF1, ZNF586, TRAF1, CHRM4, BID, COL6A3, TAPBP, FYCO1, EFCAB13, ARHGAP9, PRAG1, CLIP4, SEC11C, RASSF2, SLCO2B1, CP, CPNE2, SECTM1, HHAT, ZFAND2A, PARP12, APOL3, ABCA5, RELT, UPP1, C9orf72, FLOT1, TPRA1, DESI1, NFKBIA, TMTC1, ABTB2, IRAK2, SCAMP5, MFGE8, PIM1, PLK3, CATSPER1, EBI3, FES, ANKLE2, KCNE3, OAS1, NDUFB8, SDC3, RRP1, SLAMF7, ZNF559, DHFR, LDLRAP1, ETV3, OBSCN, ZNF445, USP12, MEI1, GK, FOLR1, CD180, ZNF92, ZFP30, SIGLEC11, VTI1B, ARHGEF2, C2CD2, SLC45A3, IL6R, IFITM10, ADAP1, ZNF530, DIRAS1, TNFRSF10C, ANKRD10, SLC9B2, ATP9A, DOT1L, TKT, MAP10, DDX60, CHMP5, ZFP62, MED27, TRAF5, TNFAIP6, WDR89, SEMA4D, RCN3, SAC3D1, NR1H3, PLSCR1, SERPINB9, ATP6V1E2, ANKRD22, TNFAIP8, SNAI3, PORCN, HLA-DPA1, S100A4, NDE1, CMTR1, CARD14, PILRA, MYO1B, CRACD, ZWINT, ANKH, ITGA4, CEP128, ZNF267, ATF3, ITGAV, UCHL1, EME1, F3, PIK3IP1, PRKCB, CCDC112, SLAMF9, RNF144B, PALM2AKAP2, TMEM38A, IFIT5, CCL4, ANGPTL6, CALHM2, RHOF, IL36RN, ADAMTS14, TRIP10, PAFAH1B3, CCNB2, BST1, SLF2, ADAMDEC1, INSR, ITGA5, RAB7B, SMPDL3A, FXYD6, TNFSF9, SH3BP4, GASK1B, LRRC25, FN3K, NOL3, CDKN2D, SPAG1, KCNIP2, BLMH, S100A12, SRRM3, IKBKE, KAZN, IMPA2, TMOD2, AIFM2, KAZALD1, ZNF780A, ADA, PPP1R15A, PEDS1, TUT1, EMP1, EDN1, PDE4D, TPD52L1, LYSMD2, EPHX1, SLC46A3, ENTPD5, PTPN22, IER3, RNF19B, ARMCX4, ANO5, SMN1, FOXRED2, ZDHHC9, CIT, NET1, THBD, QDPR, WSB1, DENND3, TBXAS1, RHOC, AOC3, EEPD1, FADS3, KLF10, LIMD2, ICAM3, TBC1D10C, IGLON5, RBM17, POMGNT2, ASPM, ASPHD2, GABPB1, SLC45A4, PIM3, ACOT9, CD82, ETS1, IRF7, DHRS4, LTA4H, DYNC2H1, SULT1A1, RFTN1, PTPRF, ZBTB10, NOCT, PID1, IRS2, DENND2B, NAIP, RNASE6, ALK, DMAC1, PIEZO1, CTDSPL, BAIAP2, PDGFC, FUT8, DSE, UNC119, NFYB, WDR54, FFAR2, SPN, GBP2, STON1, HCAR3, TNFSF10, IL15, SRGAP1, CITED2, BCL3, HPS3, ADAMTSL4, MIF4GD, PTGIR, SLX4IP, PPP1R17, PON2, C18orf32, CNP, HLA-DPB1, SLC7A5, ZP3, HLA-DMB, DTX2, NCOR2, LRP5, CTSC, FNDC3B, IL7R, S100P, GABBR1, MUCL1, EMILIN2, RNLS, CLCF1, MTHFD2, GAB1, PIK3R5, CD93, HSPE1, LRRC45, NFKBIB, ATP10A, CSF2RB, IGFBP4, TMEM236, CAMK1, LYN, HRH1, STOM, STAT2, CXCL6, AKT3, CD55, DNAJB5, KLF7, TMEM67, ASB13, HVCN1, HCK, CCL22, SLC36A1, SPIRE2, LY6E, MYO18A, DRAM1, CTNNBIP1, CNPY4, PTX3, IER5L, SINHCAF, SLC11A2, SERINC2, IFITM1, AMOTL1, H2BC18, TNFSF13B, CRTAP, ITGAE, CAMK1D, EFNA1, IFIH1, GPR161, BNIP3, PPP1R15B, XAF1, CXCL8, DCUN1D4, PPIP5K1, FAM219A, KAT2A, GNG2, CEP131, COLEC12, EXTL2, UBE2D4, FCRLA, FANCE, RPLP0, GOLGA7B, EIF1B, CASS4, EVI2B, TASL, SPAG4, ZC3H12A, ZNF519, ALDH4A1, OSBPL5, DUSP2, PCCA, G0S2, ZNF334, FSCN1, CAPN11, NUBPL, SCN1B, PTGES, FAM20A, HELZ2, KIAA0513, NFKBIZ, CASTOR2, C1QB, IER5, TREM2, GGTA1, UBE2Z, SDC4, HMGN1, FHL1, LRPAP1, GADD45G, TMT1A, SERPINF1, ZNG1B, ASF1B, DNASE2, GPC4, CHID1, TRMT5, CYB561D2, CEACAM8, SRC, PDE4B, P2RY6, NMB, ICAM1, CCNA1, ZNF17, TMC8, CXCL2, CYP27B1, ANKRD33B, NKX3-1, SEL1L3, MCOLN2, PRX, MGLL, SPHK1, P2RX7, IL23A, TDRD9, PSME1, PHLPP2, TRPM4, ARPIN, GPR162, CA11, ZNF219, SERPINB7, AFAP1L1, ACSL5, OAS3, ME3, KIAA0930, NCK2, SSTR2, NATD1, CD38, JRK, CEMIP2, CSRNP1, DOCK4, DNM1, CNOT9, MKI67, ACSL1, EHBP1L1, KRT79, SLC37A1, TMEM245, TMC6, RHOBTB1, DCBLD2, C1orf122, NFKB1, SLC30A4, MRPS6, DENND5A, HPGD, SEMA7A, FLNB, GPR132, ZNG1E, EGR1, GPAT4, ERMP1, TLR2, TRERF1, KCNA3, GIMAP1, GCLC, CAMKK1, PLAUR, SLC43A2, CARMIL1, DUSP1, GAS7, IFIT3, LRP12, PYGL, ABCA6, CD101, TBL2, CD48, SATB1, NAMPT, ME1, ERRFI1, SLC31A1, ZNF671, DNASE2B, SPATC1, APOL1, KLHDC8B, CSF3, MSH2, NHSL1, CENPE, CYCS, SEC24A, DPYSL3, PDE3B, ANKRD50, BAALC, LONRF1, CLSTN1, KLF4, ST3GAL4, TLN2, RAP1GAP2, PECR, OMG, ANXA9, LAMB1, ITGB8, ZBED3, POU2F2, OR6K3, SYNGR1, PKP4, ECSCR, ZNF487, VKORC1L1, SPATA12, ST8SIA4, FAM53B, SYNJ2, FOXM1, DBP, VWF, IFITM3, PHGDH, ZNFX1, SCIMP, TNNI2, CYFIP2, DEF6, DISP2, TAFA4, LYRM1, ANG, ERP29, TMEM106A, B4GALT2, ARHGAP15, MYOZ1, ANGPTL4, PIK3C2B, WWOX, PDHX, SLC26A11, PSMA5, LMNB1, THEM6, AMPD3, ALG6, MCM3, MPHOSPH6, SNRPA1, ZNF772, TMEM86A, CCDC106, ANKRD37, CBLN3, MB21D2, M1AP, LAMB2, SLFN13, EHD1, NLRP12, GRAMD2B, LRMDA, PANX2, GBP4, ASAP2, SARM1, ACP5, TCAF2, TRAF3IP3, H3-5, PIGA, TRAF2, MICALL2, HMGB3, CYLD, LAMP3, IL1A, CCDC9B, PSME2, ZNF786, PIWIL4, GPA33, SGPP1, MPZL2, RAD52, TAMALIN, PLEKHA7, FAM168A, SEC14L2, PVR, ITGAM, CEMIP, ZNF718, MCTP1, HERC5, SIRPB1, HERC6, LILRB4, SAMD9L, BAG3, TNS2, KYNU, GPR157, RAPGEF5, NINJ1, GCNT1, FBXO6, ZFP36L2, CD163, NUS1, NPL, FTCDNL1, SLC1A2, DPH5, PHKA1, KBTBD7, AMIGO2, ITPR3, TMEM150A, MAMLD1, IKZF2, PAQR8, H2BC21, CTSF, ABI3, RAB11FIP4, AQP3, CD36, C11orf21, ZNG1A, OSGEPL1, MRPL52, ARHGEF9, OAS2, PPFIBP1, ACE, FOLR3, FFAR4, NBN, LSR, KIFC3, ELL, ELP4, LILRA5, RAD51, RSAD2, SPTBN4, P4HTM, GPR141, HLX, TGFA, THOP1, UXS1, R3HCC1, ACOT1, TP53BP2, CFD, BRI3BP, CD83, PHF11, PLCB2, DNAJC1, LYST, TBC1D4, SLC37A2, COQ10B, ACSL4, MSC, TOR1B, OASL, XPO6, PLB1, UBR4, TUT4, TSPAN33, PKP2, CCDC102B, SHCBP1, TTYH2, ETV7, ALDH5A1, ANLN, TSEN54, ACP6, MAF, SLC2A8, ENO1, LCP2, SLC41A2, DPYSL4, IL15RA, ADAR, GTPBP1, NHP2, STK17A, CKAP4, INSIG2, STAC2, ITGB3, ZNF362, PTGFRN, TNFSF13, NID1, CHURC1, CCDC88B, STAC, CLK1, CAMP, CXCL1, NT5E, NT5C3A, ZNF589, CMPK2, SFXN2, ARMH1, ZNF836, CCM2, RPTOR, PRAM1, IL1RN, OSGIN2, EPN2, SLC39A13, HASPIN, MRPL48, IFIT1, DPEP2, CALM1, BTG3, GPD1, PDK4, CCL2, PML, KIF20A, SLC5A3, VSIG4, FAM117B, ASGR1, HEY1, HS3ST3B1, DLD, ATP8B2, RASGRP2, RNASE2, AURKA, NUP107, CLEC4D, FBXL14, SIGIRR, KCNH6, CYB5R5, NAA30, NFKBIE, CENPF, RGL1, DGCR6L, ZFYVE21, CCDC149, TMEM70, CCL5, B4GAT1, SLC46A2, MON1A, NBPF8, TUBA4A, IGSF10, AIM2, DHRS9, ALOX5AP, SNRNP25, PRP4K, IDO1, APLN, ITPRIP, WARS1, DNAAF1, ETS2, CPVL, ZNF554, IRAG2, ANGPT4, SLC30A3, OCSTAMP, SERPING1, KLF6, ULK2, AFDN, CXCL10, FGL2, ARC, IFIT2, TESK2, LRP3, TUBE1, DPY19L4, DCUN1D3, BTN2A1, METTL1, COXFA4L3, LIF, HCAR2, DHCR24, SRGAP3, CLN6, HSPH1, SAMD9, TTC5, ACOT2, CD226, FSD1L, TNIP1, GMPR, MARCKS, TIMP1, BATF2, IL32, PLXNA2, CHST15, DNMT3A, TXNDC16, MBNL3, MDK, STK39, ST18, CFAP161, PTCRA, CHST3, HIBADH, AIG1, MYO1G, BIN2, HPGDS, NRCAM, CKB, CCNG2, LRRC8C, LOC102723475, FCN1, DTNA, HDDC3, PRPF3, SRD5A3, ALG9, PARP9, FLI1, ACP2, CYSTM1, GAPT, SNAI1, UBE2L6, ARHGAP6, P2RX1, JAK3, MXD4, KREMEN1, QSOX1, SERPINH1, RELB, UBE2O, CLEC4E, ADA2, EPHB6, TEX2, TM7SF2, ARL4A, GRPEL1, PLA2G7, OPHN1, TMEM52B, HP, GALC, CXCR2, ZNF555, USP54, GRAMD1B, FMO5, NFE2, GPR65, CA12, LLGL2, FDXR, TNNI1, ATOX1, RCAN2, RUFY3, LILRB2, KCNJ5, P4HA2, SLC2A6, MMS22L, KIF23, OLR1, PANX1, IL12B, GNA15, IFI27, NTPCR, PSTPIP2, KRT4, TXNIP, LAD1, SESN3, ZHX3, MCEMP1, SLC41A1, EIF2AK2, PEX11A, TNFRSF21, RBMS2, RPAIN, SAMSN1, C5, SLCO4A1, TCHP, REV3L, TRIB2, KCNMA1, C1QTNF1, DUSP5, CEP152, SCG3, ARHGAP45, CD274, MSANTD3, CDCA5, NOXA1, ARFGAP3, STAU2, PYCARD, CD40, FOXO1, NR4A2, RGS10, PRKACB, ATP6V0E2, CHRNE, CMKLR1, EFCAB7, MAPK11, RGS18, FAM177B, ARL4D, GPR34, PNPLA7, PKD2L1, FBXO10, CEBPA, MYH11, COTL1, NRIP3, GPR35, IL1B, ELOB, USB1, CENPV, CDK6, CIITA, SRGN, NCF1, RAVER2, TGFBI, MCOLN3, MMP14, APOBEC3A, EVL, TSPAN32, NMNAT2, SERPINB2, HABP4, GRAMD1A, CCR7, CCL3, MS4A6E, TNFAIP2, ZNF551, TBK1, TMEM163, LIN7A, SYNC, TXN, C5orf15, CD22, SOCS3, SIK3, NSUN7, PSPH, ABCG2, HIRIP3, PIK3CD, AMZ1, SPRY2, RCAN1, VCAN, PNKD, MLLT6, EHHADH, DNAJA1, SEC61G, MX2, ANKRD29, MFSD6, PLA2G4A, GALM, TBC1D30, PSD3, ZBTB17, RIPOR2, MVB12B, MYB, ELOVL3, SPATA18, LAMB3, UBE2D1, PRR11, CDK1, GARRE1, DPP4, ADRA2B, TPCN1, RHOH, TMEM170B, ITGA1, CARD19, RAB8B, KCNC4, FRMD4A, RAD51AP1, JAML, RAB11FIP5, ITGA3, PTPN13, SLC47A1, LRP1, HBEGF, SIGLEC16, CYGB, LMO2, SNED1, VAV2, COL15A1, SLCO3A1, BUB1, ZNF217, GBP3, PROS1, REC8, RNF166, BASP1, TMEM132A, RDH10, ADAM19, SGTB, EPHB1, TIAM2, ABHD10, ZNF552, TAP1, EZH2, TLCD3A, STAT4, SAT1, C1orf54, MS4A6A, TMEM268, GCH1, RBP7, PTCH2, INKA2, GK5, GPD1L, MICAL2, FAM124A, OAZ2, HADH, ARID5B, UPB1, GPAT3, GTPBP4, CEP63, CDYL2, STAT1, FABP5, HSPA6, ADRB2, TSEN34, FYN, RNASE1, FGD5, TK2, PPM1L, SGPP2, AQP9, ZCCHC24, GPBAR1, SOX12, CLEC11A, ATPAF1, SPMIP1, SSBP4, TRIM55, SLC1A3, AVIL, GATM, ANKZF1, PHLDB1, TMEM41A, POFUT3, NMI, PIK3R3, UAP1, RHOG, TAGAP, CD163L1, IL18, CEACAM21, PCYOX1L, VILL, WFIKKN2, TMEM120A, ICAM2, HAMP, SLC19A1, TANC2, RAB38, FAS, GBP7, SLC30A1, RGL3, SH3PXD2B, ENTPD1, STMN1, PASK, KCNJ1, CHST14, TNFAIP3, PYROXD2, TMEM158, PRRT4, FAXDC2, DHX34, LPL, ALDH7A1, MT1F, ASF1A, TMEM62, SCML1, MED15, EIF4A1, PNPLA3, MTMR11, LIMK2, DYRK2, TMEM165, ABCC4, GRAMD4, PLXDC2, LAP3, ZNF318, H3-3B, TEX14, ENC1, GART, UBASH3B, ZKSCAN4, UNC13A, IRF1, GLIS3, FBH1, SEMA4A, CCL20, CCL3L1, RHBDF1, CREB5, HLA-DOA, PFKFB3, HLA-DMA, TOP2A, MCM2, ARMC2, ABHD2, SLC43A3, ADM, MMP1, NUB1, HTRA3, ACOD1, IFI44L, NEXN, CLEC2D, PNRC1, IL6, SAXO6, CFLAR, SLC1A5, STK26, UNC5B, RCBTB2, FSTL1, FXYD2, IL2RA, NDP, POP5, DNAJC7, L3MBTL1, TREML1, ASRGL1, MERTK, OPTN, MREG, AKR1C3, ACOT11, RMDN2, LZTFL1, FOS, DNER, GDAP1, SLC50A1, TNFRSF8, C1R, XBP1, DGAT2, NUPR1, MMP7, STARD9, SMG9, MMP10, EGR2, TMEM131L, HHEX, ANTXR2, PROC, IQSEC3, GPNMB, SMTNL1, SIGLEC1, APOO, TTK, HTRA4, BACE1, GBP5, CTIF, KIF21B, VWCE, LGALS3, INTU, EFEMP2, MRC1, VEGFA, ARHGEF28, MPZL1, GPT2, GYS1, RETN, NKIRAS2, AGK, TRAM2, HSP90AA1, DNAJC3, NLRP3, CCL23, PARP10, KNL1, CR1, ERMAP, SLFN11, KCNN4, NECTIN2, SLC25A28, NXF3, TLR5, DYRK4, DNAJB1, WWC2, SHMT1, LY75, CABLES1, SLCO4C1, ST14, VMO1, BATF3, ACSM3, RUBCNL, NUP210, KIAA1614, TGFBR2, RNF213, POLR1F, ZFHX2, RAP1B, TGFB1, NR4A1, IRF4, FABP4, EOGT, MAP1LC3A, TM4SF1, RASGRP1, MAP3K8, TNIP3, JADE1, CCNF, ADISSP, ZNF232, VSIG10, MAP3K13, AGRP, GCFC2, NEIL1, NRGN, STMN3, HES1, ZFHX3, PCGF2, C17orf58, SNX25, NBPF1, PLEKHO1, SERPINE2, FPR2, CLIP2, MMAB, SNCA, FUCA1, PNPLA1, OSBPL1A, PARP14, SLC17A7, IL36G, SP140, CD69, MNMIP1, IGF2BP3, CALM2, SNX15, CDH23, PTPRJ, THBS1, GPD2, DOK2, RARRES1, TLR7, TPM2, AHCY, FHIT, CDKN2C, AK8, CARMIL3, CXCL5, IRGQ, ETV6, MAP3K7CL, KIF11, ZNF253, TSHZ1, JPH4, ABAT, HPCAL1, PEPD, PCED1B, EPSTI1, GSTM2, CHDH, RAP2B, HS3ST2, ISG15, HEG1, WDR45B, TNFRSF9, PXMP4, PPP2R5B, DHX58, PPFIA3, B4GALT1, PECAM1, SULF2, DPCD, IL11RA, TM9SF4, ELOVL7, CYP3A5, NCAPH, HIVEP2, TESPA1, SLC2A9, RHBDF2, HAL, PDK2, CCM2L, FAM20C, PTGS2, INPP5F, NAAA, CGAS, PDK1, ZNF629, NHSL2, ATG9B, GMDS, ACACB, ISG20, FAM151B, FRRS1, METRNL, COQ8A, AGRN, VWA5A, HACD4, CD9, ARMC9, BMAL2, TRHDE, VMA22, CEP135, EREG, SCARF1, CLCN4, TRUB1, NBPF9, CD109, SIPA1L1, JMJD8, SYT17, MX1, PTPN1, WNT5A, USP18, SORL1, PLGRKT, MLPH, GPR84, SLC24A4, MME, WTAP, FCGR2A, DLC1, IFT57, CD302, H1-2, DYNLT3, MELTF, LPAR1, CD80, OGFOD1, LILRB3, MYBL2, BIRC3, SLC25A37, CCL4L2, GP1BA, PDLIM5, IFI44, NFKB2, CYBRD1, CELF2, ZFP3, SLC39A8, DNAJC25, SH3PXD2A, UGCG, PRCD, ITGB7, PLAGL2, KCNA2, LYNX1, TNFSF15, SLC25A19, ZFP1, INHBA, ANAPC15, TP53INP2
